Paper: PMC5517520 (part 35 of 64)
Source: Rummagene, which extracts columns of genes from supplementary tables. Genes are given as human symbols even where the study used another organism, and not in the table's order.

Column: 41598_2017_5960_MOESM5_ESM.xlsx-Supplementary_Table_5-Unnamed_262
Caption: (PKSP) search to identify novel putative substrates of these kinases. The resulting search produced 1234**5**  Supplementary Table 5
Genes (547): NPAT, DNPEP, RRN3, RAI2, RAP1GAP, DDX43, PLEKHH2, DENND2C, RNPS1, ALDH1L2, AMBRA1, ITPKB, SOS2, LRPPRC, MCM7, ZFP91, CLOCK, UBAP2, MYLK, MDC1, CD300LD, FOXN1, RBM44, MYCBP2, BBX, PRICKLE1, PCLO, PLPPR2, SHANK2, WNK4, TWSG1, SPECC1L, LAMB1, ROR2, KLHL24, CYTIP, TNRC6A, A2M, TOGARAM1, GRIK5, RPS6KA4, ZNFX1, BAZ2B, TPR, ZSWIM7, MPP2, CKAP2, XPC, HGF, FUT1, DHX38, LBR, ATP6V0A4, NKAPL, CCAR1, OTUD7A, CHD4, JRKL, LY9, SRRM1, CCNT1, CRYBG3, ARHGAP17, NBEA, BTBD18, ETS2, AGAP9, CNST, CDV3, ZBED4, SRSF8, KRTAP11-1, RGL3, DIAPH2, BAZ1A, WTIP, FAM193B, CAVIN3, DLG5, NPEPPS, TTC14, DCAF12L2, PPP1R15B, TWNK, PATJ, JMY, CLK1, SLF2, CD300LF, PRRC2C, CLK3, FAM217B, SNIP1, SSRP1, ZRSR2, RNF213, NKAPD1, DNAJB5, SPEN, PRSS35, TMEM145, RBM15B, POC5, DAND5, MTSS2, CILK1, NKAP, GON4L, AKAP11, HLA-F, TRA2B, HEXIM2, TMCC2, UBAP2L, CACNG2, VRK1, MYH13, NEUROG1, SLC1A1, DNAH9, WDHD1, UNC5C, FLT1, NACA, LUC7L3, PAK6, KLHL5, MTRES1, HNRNPCL1, LUC7L2, CXorf51A, GRK1, PIGZ, TWIST1, DDX3Y, RSRC1, HAP1, AEBP2, AGAP4, HMGXB3, PKN2, RBMY1B, KCNN2, HERC5, LCMT2, C10orf71, DLEC1, USP31, CCDC7, DOCK9, KRT76, GDPGP1, AHCTF1, NFKB2, KNCN, SRRM5, NOLC1, HNRNPCL2, RHOC, PGS1, ATP8B4, C2orf78, DSC3, CENPQ, MCM3AP, GRIN2A, ELP4, DST, BTK, FUT2, MASTL, MTSS1, GYS1, CTCFL, PDS5B, INCENP, OSBPL11, CAMK1D, TRAM1L1, TMPRSS13, NSD3, CXCR2, CLASRP, OSBPL10, CACNG3, REST, KCNA4, PITPNM1, PITPNB, F2RL1, ECPAS, KRT77, TSC22D1, DSP, WNK1, SHANK1, WWC1, BTNL3, SOX9, ATG16L1, SAMD14, APC2, RUBCN, ARHGEF5, ZC3H18, SBF2, MEPE, FAN1, GPRASP1, SRSF4, TRPS1, MAP3K14, SLC27A2, MACF1, CRISPLD2, MDFI, ELP1, TRIM25, BMP2K, MCPH1, PHRF1, TTN, PKHD1L1, GPR50, ABCB1, BCLAF1, KCNH2, PIP5K1C, CDCA7L, PRTG, GAS2, PCF11, RSRP1, CDK12, ADCY5, PLEKHA4, TGIF1, ERI2, DEDD2, SENP7, HIRIP3, CRAMP1, TC2N, SUSD6, CHERP, PCDH7, ANKIB1, RBMS1, DAPK1, ZBTB4, GASK1B, SMG6, RAPGEF2, NUP133, DDX3X, F3, CDC42EP4, PREX1, SRRM2, CCNT2, NBPF1, SYDE2, CBARP, NEFL, SLC5A3, ORAI1, NCOA6, RBMY1D, PHF23, CAST, C17orf58, F5, ZRANB2, ZMYND8, EIF4ENIF1, UFSP2, SMARCC1, PCNX1, NHSL3, MYL5, FCGRT, AMER1, KIAA1549L, TTI1, APCDD1L, ANAPC2, CCSER1, PCNX3, IQCH, FANCI, FGGY, MISP3, CENPC, YY1AP1, PARM1, AHDC1, MCM4, HLA-A, LZTS2, GRIP2, SNCAIP, CCNL2, SLC35F1, ADGRA3, IGF2, DOCK2, SLC2A6, SRSF5, FXR1, MICAL3, SCAF1, L2HGDH, BRWD1, ACIN1, ZNF653, TFEB, FXR2, PDE2A, THYN1, GAS2L1, RP1L1, TUBB6, TMEM88, RRP1B, TMEM184A, SCAF11, DYSF, RIPK1, PEMT, SRRM4, C2CD4A, RBPJL, SNRNP70, DDHD2, CDC14B, GPATCH4, HNRNPCL3, RUNDC3A, RBBP6, PDCD4, NHSL2, ZFHX3, BRPF3, BRWD3, UBA1, FAM13A, C18orf21, PROM1, USP6, PITPNM2, MAPK8IP2, DVL1, SMC1A, LRFN2, STAT2, PROSER2, SPAG1, PPME1, TTF1, RBMS2, NOL6, U2SURP, MEGF6, TENT4A, PPHLN1, RRBP1, MUC19, SRGAP3, NYAP2, TEX2, C18orf63, NEIL2, SRSF6, PRSS23, IGF2R, RBMY1C, LMNB1, MAP3K11, MAP3K4, TOR2A, CHD9, SYBU, MYO9B, SRSF2, RPS6KB2, CEBPZ, PLEC, GPRIN3, STAG2, GPATCH8, CTU1, JHY, ERC1, KIF1A, LRP3, CCHCR1, PPRC1, FBXO5, MCM3, TPGS2, IL17B, ROBO1, RBM45, DOCK3, PBDC1, COA8, MAP9, AGAP5, HIVEP3, RBMY1A1, MLLT10, PNMA5, MTMR3, SELENOI, BHLHE22, SON, MORC3, ARRDC2, CXorf65, MPHOSPH10, CTSA, ZNF638, ZMYM3, RGS2, NCOA1, EIF4E, PRR15, MYO18A, RTCB, PACSIN3, THRAP3, SPOCD1, TRIM54, TIAM1, USP32, LRRFIP2, ZNF614, CACNG4, DCLK2, HIVEP1, F12, RIPK4, DMAP1, PTPRT, LRP11, GREB1L, ATAD5, EIF2D, KLHL4, DICER1, ZCCHC17, HNRNPCL4, FOXRED1, FSAF1, FFAR4, ARHGAP20, JMJD1C, SMPD3, PLCL2, CAMTA2, HERC1, LRP6, CACNG8, CHD8, EMC7, CDRT4, FLVCR2, UPF2, SLC4A7, VEPH1, OLFM1, RPF1, RBMY1E, RPL28, KMT5B, UNC5B, BPIFB2, AP3B2, COL6A6, PEG10, PHKB, HRH3, ARMC9, VPS13D, APOBR, IKZF1, ASTN1, JPH1, PHF6, RABL3, KMT2E, ELOA, PRICKLE2, TTC23, MRPL27, PLEKHG2, POLK, FAM13B, ZNF703, ZMYM6, ANKRD34A, SFMBT1, FLG2, EEF1AKMT3, CACNA1B, ZNF556, CAND1, CCP110, HEXIM1, NKTR, RGS12, LRRD1, NRP2, KLF15, SLC51A, TOPBP1, FAM110C, RBMY1F, CFAP97, SYNJ1, ZNF451, RFPL2, POLRMT, INO80, DRC8, ZDBF2, TFE3, DDX50, LRTOMT, ZNF318, MYO15B, RICTOR, FBLL1, DGAT1, NEURL1B, FXYD1, TDRD6, LEMD2, DDX60L, NR4A1, EEF1AKMT2, MPLKIP, MICAL2, SRSF11, ODAD3, CXorf66, IDUA

Column: 41598_2017_5960_MOESM5_ESM.xlsx-Supplementary_Table_5-Unnamed_263
Caption: (PKSP) search to identify novel putative substrates of these kinases. The resulting search produced 1234**5**  Supplementary Table 5
Genes (252): TBX22, PARP1, CEP85, RALB, RSRC2, SMARCA4, PIK3CD, DACH2, MBNL1, SREK1, MAP3K11, MTF1, GATM, NKAP, LUC7L, SRRM2, TADA3, RIMS2, BRD9, RIPOR3, LLGL2, FARP1, SETD1B, PCARE, HMGXB4, ZFYVE26, NBAS, NFRKB, SLC2A4, LRRC4B, FER1L6, VPS13D, FHDC1, ESCO2, RAPGEF1, RP1, TRABD2A, TFE3, PEX5L, NSD2, NKAPD1, TRRAP, MBD1, RASSF1, KNOP1, CAP1, SBNO1, PNN, MAK, APC, ARHGAP29, SACK1D, ASH1L, ARHGAP45, NOTCH1, MORF4L1, IDH2, SRSF11, ZNF251, RBBP6, PTGS1, MACF1, NAA35, CCDC61, HEXIM1, SCAF1, SH3BP4, EML1, HCFC2, PRPF40B, PINLYP, ELOF1, JCAD, GIPR, ADAMTS2, DIAPH3, UBE4B, GRM1, MYH9, KRT5, ITPKC, BTBD1, CFAP119, HIRIP3, MUC1, FSIP2, CDKL1, SETBP1, FCRL3, POLR1G, CENPC, LARP1, PRICKLE1, SUGP1, LLGL1, DENND10, HHIPL2, ZMYND8, PRG4, HEXIM2, MYL12A, MYT1, MICAL2, RASA4, CHRM1, PTPN6, CHD3, ARSJ, THBS4, MAP6D1, REST, BFSP2, SH3PXD2A, GRM5, RNH1, BTK, CDK12, KIAA1549L, GATA6, AGFG1, NOL6, CEP350, RPRD2, NBPF1, R3HDM1, RRP15, MEGF8, CNGB1, CASR, MYLK, OGA, RP1L1, GPATCH4, FBXO5, SYCP2, PLEC, IRF2, PDS5B, MIS18BP1, KIF3C, SETD2, IKBIP, TMED8, CRAMP1, SPIDR, NBEA, KRT1, RABGEF1, PDE3A, CDC27, GRAMD1B, TFEB, KMT2A, TCF20, YAF2, STAT6, SNRNP27, ZRANB2, FAM149A, MICAL3, RYBP, CHURC1, GPS1, CASP8AP2, PPP1R26, MLEC, POM121L2, DENND4C, RPF1, PPP1R12A, ANAPC2, KIF9, OPRPN, TTF1, GRB14, NOC3L, COMP, DGKZ, MYO6, H1-1, CNKSR3, BRPF3, ARHGAP6, NPAT, RNF103, CAVIN2, BCL7C, GIGYF2, ROBO2, WNK2, FAM194C, TCEAL9, RASA4B, WASHC2C, CEP78, CILK1, BCORL1, SYT9, PPRC1, FRG2C, HTR2B, DGCR8, PIP5K1C, LONP1, ATP8B3, GON4L, CASKIN1, DOK1, HRNR, SDAD1, CASKIN2, DDX21, EVI2A, FARP2, CNPY3, GLRB, PLCG1, NPHS2, ZNF644, BOD1L1, COL27A1, PTPN13, ABCC4, KCNN2, SRRM5, USP14, FAM221A, YPEL3, PDE3B, GRB10, TRIM62, MYH10, IL16, ATG2B, FAT4, DNAH1, UBR1, RPS6KB2, CDK13, HERC1, CLSPN, POLA1, MYL4, FAM117B, KIFC3, TTLL13, NOP56, WAPL, FAM171A1, GPR156, KDM3B, ANKRD11

Column: 41598_2017_5960_MOESM5_ESM.xlsx-Supplementary_Table_5-Unnamed_264
Caption: (PKSP) search to identify novel putative substrates of these kinases. The resulting search produced 1234**5**  Supplementary Table 5
Genes (34): PEAR1, C1QTNF4, CRABP1, PRKD3, GGN, EML2, PLAT, ALMS1, IGSF10, ZNF559-ZNF177, PAK4, SRGAP2, PRKD1, RGS12, FZR1, RBMX2, ACHE, LIG4, GSK3A, CRABP2, PAK5, GSK3B, VCPIP1, VSIG10L, FGF8, PRKD2, PAK6, DLGAP1, BLTP1, DDX19A, NRDC, C13orf42, MTAP, THRAP3

Column: 41598_2017_5960_MOESM5_ESM.xlsx-Supplementary_Table_5-Unnamed_265
Caption: (PKSP) search to identify novel putative substrates of these kinases. The resulting search produced 1234**5**  Supplementary Table 5
Genes (1030): IKZF1, TICRR, SCARF2, HERC1, TAF4B, SRSF12, GASK1A, TRIM24, FBXO9, NPIPA8, PPIE, ADARB2, PRTG, ARHGEF28, PSRC1, SLC2A9, HMCN2, CDH5, ZNF451, PRKD3, SRPK1, MASTL, GPATCH2L, PITPNM1, CHD5, ADRB2, KIF26A, NPIPB8, ZNF704, SENP3, SACS, UTP25, MC5R, RAB32, CABP1, TNS4, PRRC2C, VCP, CLEC18B, COPS7B, MRPL32, LRRC37A2, PKP4, BIRC2, ZFP36L2, LIAT1, ZHX2, IRX3, RTN3, ACAD11, BRF1, LIMD1, ARHGEF40, DAG1, ZFAND4, PDE3A, B4GALT2, NFIL3, ENOX2, SORCS3, HCFC1, H1-8, BTF3, SCAF4, DPY19L1, HIC1, GAB1, CREBRF, PRDM2, DENND2B, MED25, LAMA3, CTXN3, TRIM32, GPA33, NXF2, ITK, MICALL1, SH2B3, GRIA1, KIF13A, RMDN3, NPIPB7, YDJC, BCL9L, LRRC37A3, ALPK2, AGAP1, RTL8C, TGM5, BACC1, DNMBP, PLXND1, IGLON5, GNAZ, DONSON, LNPEP, ARSA, ABL2, RPAP1, MMP25, TTN, LIMK1, EHMT1, CHRD, TBC1D12, CDK5RAP3, SLC38A4, MTSS2, ANAPC2, MPG, ZNF746, BDP1, MACROH2A2, H2BC3, PPP1R13L, SIPA1, VDAC1, KDM7A, CCDC88C, POLR1G, PAPOLG, SRGAP2, NACA, GRIA3, PTPN22, DYRK3, ATP8B1, TAF5, CLK4, DACT1, SNAPC1, RNF135, DOP1B, TMEM253, APOBR, BTF3L4, CELSR2, RAP1A, POLE, ATG2A, H2BC17, TMCO4, PRSS41, STXBP5, SHFL, COMMD1, EDDM3B, LAMC2, KIF18B, ABCB1, TRAPPC8, STRIP1, NPIPB9, TMED8, C8orf82, LLGL2, DAD1, IRX4, TTLL11, PCM1, H2BC18, NXF2B, HOXA2, TMEM61, SEC31B, SASH1, DVL2, NPIPA7, PYM1, ARHGAP20, MYO18B, LONP1, GALNT4, ADGRG2, MAGEA8, RSPH3, SMYD4, SMIM13, CRYZL1, ZNF480, LRTM3, RBL1, BSN, PAPOLA, YIF1A, TNC, SLC15A3, ITGAE, MYCBP2, TNXB, TRPV2, DOC2B, CCDC12, ANKRD61, KMT2C, H2BC13, TTC39B, GOLGA4, FSIP2, GSX1, MUC4, CD109, MOV10L1, LTV1, RPS6KB2, RBM19, MAPK13, FOXR1, FGD5, AIFM3, SHROOM3, FANCM, TLNRD1, PCNX4, WDR45, DNAJC2, NR0B2, ITPR2, ADAMTS5, NKAIN2, H2BC21, AKAP10, SMPD1, NPIPA5, TDRD1, MICAL3, ARHGAP22, SLC9A6, UBN1, CRTC1, KIFBP, HJURP, KMT2D, SPTB, REEP4, RASGRP3, MINK1, MAST4, MRPL17, URB2, PPP2R3C, PIK3C3, DPY19L2, PRR5, RILPL2, GRK1, DDX11, ROPN1B, PSD2, NUTM1, SMC4, ZC3H3, FBXL22, PTPRG, DNAJC14, GARNL3, POLR3A, LURAP1L, PLD1, TOP1MT, MEX3A, RNF6, LILRA6, MAP2, TRAF5, PLEKHA8, MRTFA, CFAP43, DMTN, SASH3, TDRD12, JARID2, TMEM121B, STAU2, TSC22D4, CAMK2G, PPFIA1, ZKSCAN5, COA6, TEP1, MAST1, EGF, TASOR, FIP1L1, CTR9, NET1, OSBPL8, KYNU, ODAD3, GAREM1, PPFIA2, CROCC, H2BC12, ARHGEF33, ATP6V0D2, FCHO2, FRMD4B, MRPS28, TRIP12, HUWE1, KCNJ14, METTL16, PRKD1, RBM10, CCDC166, FOXC1, RSPO2, GPHN, LRRC37A, PXDN, NAV1, PLCE1, ARHGEF7, POLD1, ENTPD4, GPATCH1, CIC, TFAP4, ASNS, FRMPD3, RAP1B, OTUD4, FMN2, FAM47A, RPH3AL, CLEC11A, H2BC14, PSMG1, MTHFD1L, NPIPB2, FIGNL2, EPG5, GYS1, EDNRA, CDCA7, NKD2, UNC80, ZNF276, THRAP3, FAM90A7, MPHOSPH9, H2BC15, MXRA8, CCSER2, TNFRSF11A, FTCD, TTLL9, H2BC5, NPIPA3, CAMSAP1, NPIPB3, MAP3K13, CACNA1D, REV1, SEMA4F, BORA, CHD8, SMTN, RIF1, ZNF77, CATSPERD, CLASP2, CCR6, DDN, GRIP2, H2BC9, RAI14, TTC3, RP1L1, TAP1, TRIM37, HBS1L, ZNF256, C17orf78, CUX1, RBP3, NPIPB13, DNAH12, MLLT6, CRELD1, STK32B, ZFYVE26, ALB, DOCK7, PFKL, BBOF1, STARD9, ARMCX4, CAPRIN2, FIGN, EPHB2, ATP10D, CFAP74, TMEM79, DYNC1H1, NXPH1, TMEM35B, EZR, MUC2, TMC8, NPIPB4, GLIPR1L1, IGSF1, ARHGAP28, SLC37A1, ZNF706, ARHGAP39, LTBP1, COQ8B, AFF3, PGAP2, RANBP9, MTMR3, TBX19, LRRC4, GREB1L, MKLN1, ATF6B, FILIP1L, RBM48, LRRC53, FAM90A10, SETDB1, FAM227A, NBPF1, HELLS, HGFAC, COLGALT1, KIF21B, PRRT2, ABCA12, HADH, CELF4, CLK1, ONECUT1, ZCCHC17, GJA8, DAB2IP, BAHCC1, NPIPB12, CNTN5, ADGRB3, NPIPB6, CRACD, AQP6, PTCHD1, NFE2L2, CITED1, TNFRSF10D, TNS2, ARHGEF1, BAZ2B, NPAP1, C18orf54, TMEM237, MAN2A2, BRWD3, NKX2-5, RBL2, NAV2, CEP128, ARID4B, GJA3, KPRP, ZNF750, BTBD3, SEC14L2, SNX2, VWF, SCAF1, PLEKHH2, LLGL1, NLK, TARBP1, ABCA2, KIF13B, HAPLN3, KIF12, VCAN, FAM219B, CD99, AEBP2, RLF, ZFYVE21, INTS11, IL6ST, SRSF2, ZNF875, SRSF3, SEMG2, IFNGR1, F13A1, H2BC11, LMTK3, GJD4, KRT71, CUX2, MRE11, FAM90A9, GPR179, NPIPA2, SERBP1, VAV3, MYCT1, NFKBIE, DAB2, SLC2A11, SOWAHA, CHTF8, SCN5A, L3MBTL3, LIG4, USP54, GRIP1, FBXL18, COMMD4, KSR2, SYNCRIP, CLP1, USP29, ZNF738, C5orf47, IQCN, KIAA1217, ENTPD6, KLHDC4, BPGM, PSD, CDA, PLEKHA7, IDH2, SOST, DCTN1, ODAD4, CEP85L, MYT1L, ETNK2, MAMLD1, CTNND2, TJP2, GNPTG, FAXDC2, MINDY1, MORC2, IL1RAP, MYH13, HIVEP1, GGA2, KLHL6, PNISR, RNASET2, GPATCH8, CTSC, PRKD2, TP73, HMGXB4, ZRANB2, LIPE, ROPN1, GUCY2F, MAML2, MICA, VPS13D, ADGRB1, BRD1, ZC3H7B, QDPR, TMEM67, XPOT, MEGF6, PIGV, INPP4A, MED1, DEPDC1, DACT3, FAM219A, BBX, CCDC88A, PCIF1, KRABD3, MAPT, ZBTB9, TENM2, MIER2, SYNE1, N4BP2, ATP13A4, NBAS, NSF, PKLR, KIFC3, CCDC22, CYB5D1, SNRNP27, NUSAP1, AFF4, ADCY7, DOCK1, TIMELESS, USP48, AXIN2, CYP11A1, ZNF638, FMNL2, LRRK2, LRRC75A, KCNMA1, RABEP2, MSRB3, EGR1, ZDBF2, PIGC, ZC3H13, ARHGAP21, RBMXL3, DST, PRKRIP1, SHANK1, ARID4A, CENPU, PRAMEF13, SLC37A2, USP28, DMP1, TRA2B, KCNQ2, AGFG1, TNRC6B, KDR, CENPF, CLEC18A, LCORL, DAB1, RSRC2, FGFR4, LMO7, FBXW2, PTPRCAP, RBM12, H2BC12L, LRP1B, SRRM1, MYEOV, WDFY3, HEXIM2, IL17REL, LRPAP1, KIF24, CD19, FASTKD2, ADAMTS17, FER1L6, FARP1, CELSR3, ARMC3, TRMT6, ORC1, ZNF717, HTR5A, USP40, ZNF592, USP21, PRPF38A, DOCK5, PLEKHN1, RYR2, MYLK3, SEMA4G, IWS1, PROSER2, SPATA31E1, PRCP, MAP3K9, ULK1, XPC, PPP1R18, CCDC185, ZNF407, NPIPA1, SHBG, LILRB3, BEST4, TTI2, CCNI2, TNFRSF8, GATB, VIT, H2BC26, SRSF8, TPM2, FNDC1, INSYN2B, FBXW7, SP9, DEF6, FLVCR1, E2F8, COL6A6, CA5A, RGL2, HIVEP3, FAM47B, RPGRIP1, OR4S2, CCDC177, CWC22, LRRC74A, BCOR, SYNJ2, AHNAK2, CHAD, TCF7L2, DLC1, MCTP2, ZCCHC14, CETN2, GSTO1, SLC23A3, ZNF831, PCNX1, PIKFYVE, FIGNL1, REM1, ZNF784, POLR1F, ZNF274, EEF2K, MEI1, PROX1, GPAT2, SLC9A7, VPS13B, NOL8, SYN2, RNF133, FAM78A, CBLN1, TENM4, SEL1L3, CRTAM, TMEM74B, MND1, NR1H3, RAPGEF6, MADCAM1, ARHGAP42, PTK7, ZFAND2B, FERMT3, MOG, CSNK1A1L, KNL1, MAP4K3, TBC1D5, ORAI3, CXorf38, NEMP1, CYP4Z1, NIPBL, PLA2G5, RNF157, NFATC1, CNBD1, BARHL2, RAP1GAP, PLXNB1, SANBR, SLPI, PCDH8, AKAP11, TRPM8, PRPF40B, RAD54L2, RALGAPB, MAST3, RASGRF2, CDK13, KLC2, MARK2, CD300LG, BCLAF1, SCO2, SPAG17, PTPRB, GNPAT, BRCA1, C1orf87, CEP170, RNASEL, FOXK2, PRAMEF19, SPP1, SNUPN, AHCTF1, STRN3, BRAF, STOML2, PIEZO1, BTBD18, NDUFA3, DNAH7, TSPOAP1, RYR1, SEMA3A, PTPN7, MVB12A, CARD16, SNRPD2, TCEAL1, OXR1, PAPOLB, PRIM2, PLPPR2, IL5RA, GRSF1, GOLGA3, SFSWAP, MAP3K3, ADAR, C2CD2L, GON4L, TRPM6, ARMC5, ESCO1, GTF2IRD1, GPR101, LTA4H, SEC22B, NOTCH3, KCNB2, SRRM2, PDIA6, PTPRD, DIS3L2, ANK3, BIRC6, U2SURP, BAIAP3, PXDNL, ANKS1A, ANKFN1, SNPH, TRIOBP, PATJ, C19orf67, MEGF11, PLEKHA4, TMEM131, DPYSL2, TNS1, CIMAP3, C6orf132, CNTROB, MSN, F2RL1, KHDRBS3, WDR91, IGF1R, DIDO1, ROBO3, BIRC3, BHLHE22, CSPG4, FMNL3, PLA2G4D, PHF11, LMAN2L, ITGB4, OBSL1, IGF2R, GIT1, NPIPB5, KIAA0825, SRCIN1, JCAD, ZMYM4, VIRMA, CLEC18C, ANK2, PRSS22, CFTR, TTC7B, MAP3K15, ZNF625, CHST2, NHSL3, ANKRD20A1, TXLNG, TTBK1, VPS26B, HYCC2, OMP, KRT24, POP4, CASC3, TPGS2, ZNF503, USP36, SLU7, ARHGEF11, SOX30, SAMD14, RABGEF1, MUC16, TTF2, SCAF11, FOXJ2, PIK3R5, DENND4C, RUNDC1, CAD, THAP6, CSNK1E, TRIM74, STAB2, FLT4, RPL3, BTK, TRAF3IP2, ADCY9, WFIKKN1, RBMX2, FAM47C, CEP43, RCC1, PLPPR4, MKI67, BEST1, RSL1D1, ANLN, GMNC, MYO10, SOFU1, CDHR5, MLIP, PSMG4, MUC6, MCM6, PDZD2, SPIRE1, SYDE2, PCARE, PSD3, CENPE, SMLR1, PCLO, AP4E1, DCHS1, CBX7, ODAD1, BRD10, HSPA5, LIMK2, RAPGEF1, HRNR, HEATR1, MYO9B, PKD1, PRKCB, MLLT10, CSTPP1, TENM1, TERB1, RORA, DENND4B, ZNF609, NYAP1, TRIM50, SULF1, ARHGEF17, HSPG2, RIC1, HEATR3, LIG1, RGS6, NPM1, ZNF879, NTSR1, DLST, LYPD3, FOXK1, RDX, PHACTR4, TIGD1, NCKAP5, SMIM14, SYNJ1, TRIM73, APPBP2, ZNF500, SPTSSB, STIL, EXPH5, COL18A1, DCSTAMP, ARHGEF2, ABCD2, HEG1, ATRX, NPIPB11, ZMYM3, EIF2AK2, CLDN25, DNAJB9, STRN, RPF1, PRKCD, EMX1, DICER1, ERCC6L, SRSF4, BLTP1, DNAH10, OS9, ZNF571, EXOC5, SRPRB, E2F6, FAM90A26, GLYAT, DHX29, AGBL1, MTO1, NR4A1, CBL, RNF125, CHRDL2, CARS2, PPP1R13B

Column: 41598_2017_5960_MOESM5_ESM.xlsx-Supplementary_Table_5-Unnamed_266
Caption: (PKSP) search to identify novel putative substrates of these kinases. The resulting search produced 1234**5**  Supplementary Table 5
Genes (229): ABCC12, C18orf63, RAB26, CALCOCO1, KIF3A, FAU, ZNF106, PRAMEF19, NME7, BMP3, PANO1, SACK1H, KIFC3, RFC1, ESF1, VSNL1, PRRC2C, HPCA, GNPTG, RNPC3, ZFHX4, NF1, BNIP5, CTSE, LIMK1, PLAGL1, PTPN6, RDX, PLXNA3, UBN1, CFAP95, PA2G4, SACK1B, PPM1J, SETD1B, MED7, HERC6, PTTG2, SELENOF, PRPSAP2, SRRM1, MPHOSPH8, ZSWIM3, NCALD, ANK3, GPC1, C1orf198, SPATS2, MCM5, RSF1, CEP55, PLPPR4, EZR, TERF2, TDG, PRUNE2, NIFK, PHACTR3, ABAT, GGT6, CXorf49, STAG2, MYNN, DSG2, ADGB, CCDC88A, ARHGAP21, ABCC2, BMP1, TACC2, ASPH, THBS1, EPB41, KCNQ5, MSN, SIPA1L1, CABIN1, OR5P3, USP22, PGAP2, EXOC2, MAK, XIRP1, JAK2, LARP1, COIL, ZNF292, RAD51B, MCF2L2, MAP4K1, MAP4K3, OR5P2, GMCL1, PCM1, HK1, RBMS1, RUNDC3B, PARD6G, PCDH15, ASXL2, TRPC1, BRINP3, FAT1, IGLL5, SGSM3, NXPH4, TIAM2, SHISA6, BRD10, NOP14, ZMAT1, TRAP1, OTX1, STAU2, COL6A3, MAP3K20, CPLANE1, DNAAF9, CCDC9B, JPH4, CCSER1, PRDM2, EXD3, HMGXB3, LYL1, SLC12A5, DNAH5, ZMYND15, CCDC63, PDLIM2, ARHGAP6, ABCA3, ZNF500, SON, HPCAL1, INF2, UBE3B, MYPN, MOGAT2, RBFOX2, NT5C1B-RDH14, CEP170, AKIRIN1, TOX3, EXOSC1, CTSK, ANKRD34C, MYO9B, ZNF518A, AFF3, NCOA2, HASPIN, RUFY3, PTGES2, FAABTP, TCEAL1, HPS4, MAPKBP1, CLMN, CEP350, HARBI1, DZANK1, TRIM37, IQCE, ELAPOR2, RPL23A, ETDB, NECTIN4, ARL4C, CDK12, SEMA3C, CCDC88C, TP53I13, SEC63, L3MBTL2, SLCO4A1, SERPINF2, HPCAL4, RBM39, CECR2, ASXL1, GPR101, TOX, ALDH1L2, QRICH2, ZZEF1, CNOT11, PLPPR2, ECM2, TRNT1, CASC3, GPR68, EIF2AK3, EXOC7, RAPH1, LMCD1, PIEZO1, ANKRD34A, FREM2, FBXL19, ZNF574, IGFN1, TEX15, BET1, TMEM201, MAP3K1, TTC39B, KIT, KLRF1, KANSL2, YY2, IGLL1, LRP4, ATXN1, MMP14, PID1, CLK4, LOXL1, NXF1, MYORG, MTIF2, MIPEP, ID2, NEURL1, KDM5C, GRIP1, NT5C1B, PRPF40A, TPR

Column: 41598_2017_5960_MOESM5_ESM.xlsx-Supplementary_Table_5-Unnamed_269
Caption: (PKSP) search to identify novel putative substrates of these kinases. The resulting search produced 1234**5**  Supplementary Table 5
Genes (329): RBM34, ABHD15, BOP1, VWA5B2, NF1, SSRP1, RAB11FIP1, FGD5, MGAM2, PRP4K, SREK1, CAAP1, SCAF4, TCTN1, SYMPK, ERCC6L2, MLLT1, HLA-C, RSRC1, CDYL, NYNRIN, SNURF, PIEZO1, KCNH1, KIF3A, GIGYF2, KIAA1210, H2BC17, RBCK1, ZFAT, CD2BP2, VCX3A, HMGXB4, ZNF280D, HEXIM2, CIC, RPS6, PHACTR1, RBM39, ZC3H13, TOP2B, USP54, FBXO43, ZSWIM9, ABCA12, CEP295, FCGR2B, RACGAP1, IER2, KMT2D, H2BC3, C11orf98, ADGRG1, PHRF1, HEPHL1, TBC1D1, CTNNA3, VCX2, PCF11, SLC10A6, EHBP1L1, LRRD1, CLASRP, CAMK2A, CDK5R2, ASXL2, PRKAG2, DDHD1, ZRANB2, SLC7A6OS, DGKZ, CAPN15, PDE6B, HTR1E, CHERP, LAMA1, BRWD1, LTBP2, VCY, PRPF38B, SETD2, H2BC12L, UVRAG, ATRX, VCX, PDE4D, RBL1, ARL6IP4, RSF1, LRRN2, ZNF638, RPS19, NKAPL, SKOR1, LUZP1, SON, H2BC18, TTLL5, MTUS2, RABGAP1, CEP85, MAST2, SNRNP70, NRK, RGS9, PKD1, ABRAXAS1, SRSF6, CUX1, EPHX3, LUC7L, SFSWAP, NEUROG2, PTPRF, PPP1R15B, DNAH5, ISY1, TMCC2, WASHC2A, SHF, FAT2, CEP170B, FHDC1, CYP2S1, FOXG1, IP6K2, SMARCC2, KRT80, JMJD1C, KDM4A, MAPRE2, ACAT2, C10orf71, RIMS2, HPSE, CIAPIN1, HMGN1, WASHC2C, ARL8B, ARHGEF1, MICU1, POM121C, WDR24, LZTR1, CACNA1G, PPP1R42, SRRM1, H2BC9, C2CD3, CCDC177, AHDC1, STARD9, SNX7, DDX39B, UGT2A3, EVC, KLHDC7A, TNRC6C, CDYL2, SLC24A1, PNISR, PLEK2, SRRM2, CCDC74B, INS-IGF2, RAPGEF5, DNAH8, RGS8, CXXC5, BRD8, C11orf96, PER2, GMIP, NYAP1, H2BC21, HES6, FFAR4, BLMH, CFB, NLGN2, IP6K3, L3MBTL2, AP1S2, METTL16, SPATA31E1, RND3, SYCP3, AXIN1, FANCA, TMEM131L, CHMP7, TRIP11, TRIP10, FHOD1, CDK12, IGFBP6, TP53RK, PARD3, H2BC15, TCAF2, MYL11, SRSF7, H2BC12, POM121, SGSM1, ACTR10, CCDC191, MTCL2, PHACTR2, IRF2BP1, RUBCN, NAGPA, PRSS56, ZCCHC17, MLLT3, CNNM1, EIF2S1, SOWAHA, H2BC11, RIN3, PIEZO2, ZNF235, FAM13A, ABCA13, TRIP4, NCOA6, FITM2, LUC7L3, VCX3B, BAG1, IRF2BP2, SMARCC1, CCDC170, KIF18B, ADAMTS18, SRSF11, DST, SRSF10, TMEM18, RASAL1, USP21, FHIP1B, ZNF618, CCNB3, TAS2R19, LONRF1, SCAF8, UNC80, GRB7, VPS54, GALR1, SPEG, STOML2, H2BC1, C6orf141, HTR1D, PDE4C, PWP1, CCDC14, CDK17, JKAMP, SACK1E, ARHGEF10L, PHACTR4, OPRM1, PDE4A, PUSL1, CD101, BLTP3A, PDE5A, OSTN, MUC20, RBM15, GPATCH8, PARD3B, CCAR1, ZFC3H1, EOMES, SRSF4, XAB2, CAMK2D, SLCO4C1, SRSF2, NOP56, KIF19, CASR, TCEAL1, SHROOM4, ZSWIM8, ATP13A1, RPAP3, PDE4B, TSPYL2, RGL3, ALOX12, NCR1, WDR59, SPATA31F1, EPB41L3, ZMAT5, TMC2, KCNK2, THRAP3, DYNC1I2, TRIO, H2BC13, ARHGEF7, SORL1, PHLPP1, H2BC14, NMT2, MAPK8IP2, POMZP3, CCDC74A, RIMS3, SART1, LRRIQ1, CEP164, FOXO4, RABGAP1L, SYT17, ASH1L, SCAF1, ADGRE3, POLH, RBBP6, APC, DIRAS2, H2BC5

Column: 41598_2017_5960_MOESM5_ESM.xlsx-Supplementary_Table_5-Unnamed_270
Caption: (PKSP) search to identify novel putative substrates of these kinases. The resulting search produced 1234**5**  Supplementary Table 5
Genes (665): ZMYND11, MLXIPL, CSMD1, SMURF2, FGFBP2, WDR93, KIF14, PLEKHG3, BSN, ABHD14A-ACY1, TRIOBP, FHIP1B, ANK3, PILRA, PLIN2, TENT2, PYGB, NR2C1, CACNA1E, SORD, MGAT5B, PANK2, ERICH6B, MIGA1, CRACDL, ZP4, PARP10, POU2F2, CHPT1, CLEC12A, SFT2D1, SLC39A6, TET2, ZC2HC1C, RABGAP1, NF1, MFSD11, HOGA1, MAP3K3, MICAL3, SLC47A1, DDB1, PZP, CXCL16, MCM9, STK24, PSMD11, STIL, PRR36, EGFR, NIBAN3, CDH16, MEP1A, FRMPD3, COL1A1, LGALS16, CCDC62, OPHN1, CDC42BPG, OR8D4, TAS2R38, WDR25, TFAP2A, ADAMTSL2, ATG2B, FXYD3, HIVEP1, ABCB4, PPP1R16B, PCDH17, CARD9, RALGDS, EPS8L1, MAP4K3, LRRC37A, SASH1, KIF26A, RPS6KC1, SSUH2, RBM12B, PTGFRN, CAPRIN1, EMC8, OPRM1, NCAPD2, REV1, DMRTC2, CLIP2, WNK1, HOXB13, RSPH9, VASP, WNK2, GPRIN1, SLC23A3, SLMAP, PLEC, PIK3CG, CYTL1, PTPRN2, PCNX1, GRHL3, PPP1R16A, PIWIL3, ABCB1, SHISA7, NCR1, CFTR, MARVELD2, PRRT4, SSH1, PTCRA, PCLO, ZFAND2B, ARMH1, CCAR1, DHX9, APLP2, BAZ1B, RECQL, SLC19A3, TMEM94, EEFSEC, SLC6A15, LONRF2, SPN, GCDH, LGMN, AGAP1, LRRN4, FMNL1, HEG1, CEP192, KMT2D, ADAMTS19, SCAF4, THOC5, SOWAHA, VSTM5, NUDT16L1, CCDC69, ZC3H18, CNTRL, RTN4, USP8, LMX1A, TRPC4AP, SRI, POLRMT, TEX13D, EIF4ENIF1, FOXS1, ZFAND6, PRPF40B, COL6A5, COL12A1, PLAT, AKAP13, SERTAD4, CLN3, IMPDH1, RRAD, SPEM1, WDR62, CEP250, OPRD1, IMPDH2, IFT74, NAGPA, EPHB6, MLXIP, MEPCE, TUBB3, SHBG, TDRD10, IL16, OPA1, RSBN1L, TIMELESS, SMC3, MCHR1, PLEKHA7, TNC, CNOT3, CROCC, CENPO, NUP50, SPTBN1, THAP8, FRMD8, PAPLN, NCOA3, TRIM75, MAML2, EAF1, MCRIP2, SPATA46, LRRC32, IL2RA, CREB3L1, UTP3, PREP, HS6ST2, AXL, EDEM1, MTF2, ARID3C, KRTAP23-1, HSPB1, THUMPD1, RGS5, CDHR4, NWD2, ZNF236, TMED3, SHANK3, GAREM1, GLS, C2orf81, GMIP, XYLT2, PPP1R14B, TICRR, MICU3, ARHGAP22, TMEM209, FAM209B, SLC6A7, TMC1, TMEM120B, AAR2, PLCH1, BRF1, EP300, NDUFA5, SENP1, HS3ST2, TET1, BICRA, CAPRIN2, ART5, CAMSAP1, LEO1, LARGE1, HSD17B4, RORA, TRIM66, NUP214, CELSR2, RRM2, DOT1L, PIANP, TRPM4, MYRF, CDY1, USP34, RBCK1, TRAF5, BRCA2, HJURP, HPS1, TRAF3IP3, MAPK8IP1, FAM209A, CTTN, EIPR1, KIF21B, ADAMTSL1, R3HDM1, TTBK2, FRMPD1, GIGYF2, CCDC142, NBN, ADGRG4, CEACAM20, LSMEM1, RAB11FIP5, MYO15B, LIMK2, AXIN1, CD14, ALG11, SGPP1, KCNA1, ONECUT3, OCEL1, HIVEP3, MAP3K2, DENND2A, FER1L6, FBXL5, CRACD, TROAP, ZMYND15, PRICKLE2, KIFC1, CROCC2, SEPHS2, FAM91A1, OSBP, TAB3, TNS2, FBXO15, ABCC8, FMR1, PSME4, NOL8, NES, SUGP2, COL4A1, ADCY10, HYAL2, HCRTR1, MAP4K4, CFC1B, RASSF7, FOXP2, ZNF536, TMC8, SSTR5, GLT1D1, POT1, PTPRE, SPNS2, AVEN, ERBB2, GORASP1, ABCA13, PRR22, AMBRA1, EPS8L3, SEMG2, GDPD4, LPO, ZNF530, COL2A1, IRF2BP1, SETDB1, CNOT10, KIAA1614, WNK3, TANC2, DCANP1, AARS2, SACK1H, MUC4, SREBF2, NRIP1, SEMG1, ANKHD1, CEACAM1, LYST, FAM186A, MDC1, FBLN2, SOWAHD, NAB1, SEL1L2, RELT, KLHL38, ECHS1, HERC2, ASB2, COL24A1, HOOK2, SLC8A1, MFGE8, INHA, GIPR, CEP295NL, TTC7B, ANKRD17, PPP1R9A, BRS3, ZZZ3, PTPRT, COL4A2, RAI1, RNF40, KLRG2, TEX55, ZAN, EPG5, UTRN, IRF2BPL, TCIRG1, DNAAF10, TRIM28, RPL18, BLM, RBL2, PKD1, TEX14, GFI1B, CLIC6, ABCA8, ACTR3C, GATAD2A, SOX6, PAK6, DPP7, PRKG1, COL17A1, ARID1B, MLIP, SPTAN1, BCAP31, BHLHA9, HAVCR2, BCOR, LTBP2, ALS2, USP24, SH2D7, MRPL54, LRRC37A2, PRRC2B, KCNK4, ANKMY2, C1orf167, PPP1R3D, NBEA, STPG2, ENTREP3, NKX2-1, PPP1R3A, DNHD1, CRIPT, PROB1, OBSCN, LRBA, CUL7, AHSP, YBX2, MUC20, VPS53, SCRN2, C22orf31, C2CD3, NFATC3, SPATA31F1, AMPD2, ADGRL1, TIPARP, SENP2, PAMR1, TMEM106C, ADGRD1, SCAF8, DGKI, CPSF6, METTL1, COBL, IL12A, EDN3, RBM14, MAST2, QTMAN, GPR176, KLHL42, C1QTNF8, MAGEB4, TEPSIN, AR, ENOSF1, PHEX, THAP12, MON2, PCNX2, INF2, SDHAF4, PLPP2, CD300LD, MYLK, CUEDC2, MDN1, SPIDR, LHX4, ABCB8, SKP2, TMEM39A, HTT, FAXC, WNT10B, H1-8, FAM171B, PNPLA6, RBM17, TXNRD2, TRIM65, MTHFD1L, SP1, MAN1B1, NFAT5, PATJ, GOLGA3, COL15A1, POGLUT3, ANKRD34A, BMPER, FZD3, CDKN2AIP, EPB41L2, EYA3, YJU2B, SNX13, DIS3L, USP54, TAB1, SPATA7, SLC68A1, SEC31A, DOCK1, GIMAP6, RNLS, PLB1, MYH9, MAP7D2, GAREM2, MTMR3, SLC22A25, CACNA1G, KCNH2, C2CD4B, RP1L1, DCC, GOLGA1, CACTIN, ZC3H14, FBXO9, BNIP5, MTOR, ARHGEF10L, TMEM256, MAD1L1, MAPK12, NOD2, ZNF655, SLCO4C1, CREBBP, UBAC1, UMAD1, KIAA0586, ZNF425, AGAP3, CFAP20DC, FAM53C, RAD51AP2, CKAP5, THSD1, CCDC88A, SYT16, RNF169, GSPT2, TANGO6, ANKRD20A1, VPS54, ODAM, ENAH, GSDME, NPDC1, TOR1AIP1, RANBP3L, RHBDD1, ATXN2L, BRDT, PPP1R14D, SPATA20, TTC3, PIK3IP1, PHACTR2, FAM151A, CEP350, ENKD1, PAK1, EDC4, EIF2AK4, ZDHHC16, ERBB4, CPZ, SMC2, NFATC2, GIGYF1, MARK3, CAND2, CCPG1, CLRN2, ZEB1, TIRAP, COL9A3, WTAP, COL11A1, AKAP9, HEATR5B, TSGA10IP, GPR137B, ATAT1, WASHC1, HINFP, LNP1, GPR45, TRIM4, CRHR2, MYO9B, MYRIP, CD247, MPRIP, MUC16, KDM4E, CLASP2, DDX28, EHBP1L1, TRMT13, ONECUT2, CACNA1C, ACE, ABHD14A, COL1A2, KAT7, HNF4A, ADGRE2, HAP1, REEP2, COPG1, QRICH2, PGD, TRERF1, STXBP5, TMEM131L, CDY2A, CCDC185, FREM1, HMCN2, LASP1, FOXO3, CEP164, FAM117B, CFC1, FAM193A, RANBP10, TCFL5, RP1, SCN5A, HYLS1, SEMA6C, CHST3, DAXX, SRMS, KIF26B, PDE1C, HDGFL3, ASPG, NAMPT, SLC40A1, CELF2, MRAS, FIRRM, CARMIL2, NCOA1, RPAP1, TMTC3, ONECUT1, NSUN4, CHM
